Paper: PMC9391001
Source: Rummagene, which extracts columns of genes from supplementary tables. Genes are given as human symbols even where the study used another organism, and not in the table's order.

Column: fonc-12-924059.nxml--Gene_name
Caption: were synthesized by TsingKe Biotech (Beijing, China) and the primer sequence was shown in **Table 1**  Primer sequenceKLF2ANXA5KLRB1S100A9MSCIMPDH1GAPDH
Genes (7): KLF2, S100A9, MSC, IMPDH1, ANXA5, KLRB1, GAPDH
